Gene lists read by software from the paper's tables and supplementary files (Rummagene). Names were converted to human gene symbols, whatever the organism studied; row order is not kept.

Genes (13): SETD2, SALL1, UBE2D3, TYK2, TEK, CEBPA, PSIP1, PTPN11, RREB1, CCN4, WT1, FLT3, ASXL3
Column: oncotarget-07-56746.nxml--Gene
Caption: detailed criteria refer to Supplementary Information, resulting in: 6 mutations in AML#1, 41 in AML#**2**  Results of targeted deep sequencing of candidate driver mutationsTYK2RREB1PSIP1ASXL3WT1CEBPASETD2WISP1FLT3SALL1UBE2D3PTPN11TEK

Paper: PMC5302950
